Source: Rummagene, which extracts columns of genes from supplementary tables. Genes are given as human symbols even where the study used another organism, and not in the table's order.

Genes (12): IL2 IL3 IL6 IL13 CCL2 IL17A IL9 IL5 IL10 CCL5 CALCA IL4
Column: v1.xml-Table_1-Unnamed_0; v1.xml-Table_2-Unnamed_0

Paper: PMC5053892
